Paper: PMC6790058
Source: Rummagene, which extracts columns of genes from supplementary tables. Genes are given as human symbols even where the study used another organism, and not in the table's order.

Column: 40662_2019_Article_155.nxml--Protein_symbol
Caption: C-AME, when compared to F-AME. We listed the top 40 downregulated proteins in Table **3**  Top 40 proteins with reduced expression (< 0.5 fold) in C-AME, compared to F-AMEPPP1R13LLOXL3OGNANXA2SCELHNRNPA3GPX1HMGB1NEBLANXA4RACK1TPI1SPRR3SP100ZNF185HSPA1BRTF1SERBP1LDHAENSANIF3L1CTSBCASTPGK1ARPP19RCC2CRIP1S100A10PPIAALDOAFABP5ATICCKBSOD1LMO7ENO1WDR1HAPLN1TPD52L2GSTP1
Genes (40): SP100, ENSA, FABP5, LOXL3, RTF1, HNRNPA3, ZNF185, ALDOA, CTSB, RCC2, GSTP1, RACK1, WDR1, ENO1, ATIC, GPX1, TPI1, PPIA, NEBL, S100A10, ARPP19, SPRR3, CRIP1, HMGB1, SCEL, OGN, NIF3L1, TPD52L2, PGK1, LMO7, SERBP1, HAPLN1, SOD1, ANXA2, CAST, PPP1R13L, HSPA1B, CKB, LDHA, ANXA4
